Gene lists read by software from the paper's tables and supplementary files (Rummagene). Names were converted to human gene symbols, whatever the organism studied; row order is not kept.

Genes (662): GCK, MAP7D2, FA2H, DDIT4, POU6F1, IL18R1, PLXNA2, TERT, VSNL1, SLC40A1, DDO, OAS2, HTR3C, FOXS1, SLC28A2, GPBAR1, GRIN2A, USH1G, CA11, PECAM1, IFIT1, IFI44, SCT, CRACR2B, SHH, IFI6, C1orf216, LIMCH1, IFIT3, ELFN2, SOCS1, ZBP1, GC, MEOX1, RAD51AP2, BNIP5, RBP3, TGM1, ACVRL1, CSF2, SLC8A2, GHSR, TMTC4, NPPB, OXTR, TMEM125, CD300C, EVA1C, RUSC2, SI, RUFY4, CRABP2, NTRK1, HLF, HERC5, NAALADL2, ADAMTS4, TMC5, NECTIN4, TMEM116, ABCC6, CCL3L1, PIGR, TTLL6, AQP1, GNG8, TLR1, B3GNT7, CLIP3, TSHZ2, PGA5, CCDC152, PRKCG, C1R, OVOL2, NUPR1, LRP1B, ABCA12, RTN1, ABCC2, CASQ1, KCNJ15, GCNT2, SLC7A2, PACSIN3, HOXA1, TGM3, LNX1, OLFML2B, TMEM255A, HIPK4, ADAMTS14, TPRG1, LYPD3, HOXA3, ENTPD3, LRRC24, ZEB1, IL15, WNT7A, IGSF11, CH25H, ARNT2, OLR1, ZNF366, CCL8, CBS, RGMA, CCL2, GSTO2, CHRNA1, FAT2, ERP27, CNTNAP5, EML6, CDHR5, CPO, ZNF362, GALNT3, POU3F3, DOCK10, FXYD3, GBP1, FTCD, SCG5, MRGPRF, CP, CHI3L2, FLVCR2, APOBEC1, HHIP, HOXB7, PCOLCE2, SH2D3A, ZNF599, CTF1, C1QTNF6, PARVG, CAGE1, MAMDC2, DYDC1, TRIM9, CREB3L1, CTHRC1, INSM1, TNIP3, RAX2, STRIP2, MATK, PTPRU, ZNF185, BFSP1, ITIH3, GPR153, CYP4V2, SPEF2, PNKD, LRRC10B, RASL11B, VGF, CCDC88B, B4GALT2, FGF21, SPOCK3, TFPI, AFP, CPZ, MFGE8, GPR15LG, PIRT, ALDH3A1, BRINP3, TIE1, SFTPA1, SYP, FOXP2, FGFBP1, CLEC4F, DRP2, IFI44L, BPIFC, OGDHL, MX2, DMTN, DKK3, SEMA6D, TRIM36, STK32B, NPR2, CAMK2A, VIL1, PRSS8, BAALC, ESM1, PTPRT, SP6, OPN4, OTOP1, RIN3, IL2RB, G0S2, RGS17, PDGFRL, SNX20, SHOC1, LEPR, PRKG2, C1orf115, DIS3L, MYO1A, PLEKHG1, MTMR11, TIAM2, LYZL6, ESPN, ASTN2, RBP5, C5AR2, TLE2, LOX, TRPV1, ITGA1, LTB4R, SH3YL1, GSTA1, HPSE, LACTBL1, MYOM3, HOXB8, NFATC1, RFX5, ADAMTS1, MAT1A, LRP2, RARRES2, SLC5A1, C9orf152, PHKG1, ELMO3, SOD3, SCN10A, TCN1, CHD5, PHGDH, C16orf89, HHLA2, IL1R1, LMO2, SLC2A6, C7orf57, CBLN4, PODNL1, GPRIN3, CXCL8, PTCHD3, BRINP1, COL8A1, CTSB, KLHL30, FBN1, CEMIP, PAPPA, GMFG, ADAMTS10, ISG15, S100A14, CERKL, C1orf232, CDH17, C1QTNF1, SERPINF1, A2M, PLCB2, PDE4B, BAMBI, RAB30, ADGRD1, OBSL1, FAT4, HECW1, ZNF280D, TENT5A, MMP7, FZD2, FMOD, RASGRP2, OLFM1, MMP13, MAP10, TMEM238L, WDR72, SLC1A7, FBXL16, PCDH17, CDH4, NEIL2, CYP1A1, CHGB, DOCK11, INHBB, MCTP1, CFAP45, FHAD1, STK38L, SLC1A4, SAMD11, HPN, FAS, MX1, ATP2C2, IL1RAP, ALOX12, GULP1, SYNE2, DMD, TLR6, TGFA, CNKSR1, RAB27B, ACACB, ICAM2, OSBPL6, DNAAF11, SCARB2, CCR4, GNB4, MAP2, ALOX5, XKR9, HERC6, H1-3, KBTBD11, PPP2R2B, ST18, HES4, IL6, ITGB4, CYTH4, TMPRSS11E, RYR2, CHRNA9, DOCK2, DBH, BACH2, APOE, HABP2, DNASE1L1, MOB3B, INHA, BSND, LURAP1L, HR, ZNF70, CES1, GJB1, RSAD2, CKB, SPOCK1, CHAC1, DCT, KRT80, COX6B2, CHST3, HECW2, PGLYRP2, HLA-DRA, ELMO1, MBNL2, IL1A, TMIE, RORB, SRMS, SLC2A2, PADI4, DPF3, SLC44A4, SLC12A1, FSTL4, TCF4, RGS22, CD96, ADGRB1, PRR16, NT5E, TMEM145, GRID2IP, RFLNB, SLC24A1, SCNN1G, PHACTR3, NUAK1, IL7, DDX60, TFF2, NPC1L1, TTLL7, COLEC11, ITGA4, SLA2, LTBP1, ROBO4, NES, IGSF9, KCNJ4, CNGA4, RASSF5, SLC16A9, HFE, PSAT1, BBOF1, GALNT6, CDH15, MCCD1, SUSD2, CCL5, KDF1, TAGAP, FBLN7, CRCT1, NR2E1, MYH3, OASL, GDAP1L1, TNFRSF18, HOXA11, PLEKHG6, ALDH8A1, DDX4, LCN2, EYA2, PDE1B, INPP5D, C12orf56, DHX58, DNAH2, TMEM200A, SDK1, CLU, AP1M2, TGFBI, IRF6, KREMEN1, CHI3L1, PI15, IL10RA, THBS1, SH3GL3, RNF128, GPT2, FCRLB, F5, CDK19, KCNT2, SPN, EBI3, CA5A, STXBP1, ANKRD1, ITIH1, ARG1, CNTNAP1, PTPRF, FAM110D, FST, DRAXIN, UBE2L6, ZNF84, PDZRN3, H2AC19, PLPPR5, TRHDE, ZSCAN10, PPM1N, DOK6, STX11, FEZF1, SLC6A9, NEURL3, BTBD16, AADAC, SCN2A, MPP4, ZBTB8B, SOWAHB, PENK, IFIH1, DSCAML1, TMEM266, SHROOM2, IDO1, KLHL14, ONECUT1, ENPP1, SOX12, SPATA6L, RAB25, TMPRSS11F, SERPINB2, ATP9A, XIRP1, PRR15, NGFR, NOTCH3, TAT, ACTN2, BEND5, SEC14L5, CTSL, TRMT9B, TTC28, GZMA, ST3GAL1, ENTPD8, SMTNL2, RAB33A, BIRC3, RTN4RL2, MNDA, CCL1, INSRR, INHBE, PABPC5, DPP4, CCR5, LRRTM4, PKDCC, STON2, CNTNAP4, ATCAY, DHRS3, GAL, KREMEN2, LRRC4B, MTUS1, VCAM1, TOX3, DYSF, SPACDR, CXCL11, H2BC5, SIT1, PPEF2, ATP1A4, NEURL1B, TSACC, FOXO6, DYDC2, NCALD, LOXL1, HAAO, SRRM3, RCAN1, HSPA6, CYP26B1, GSDME, PPFIBP2, GDF15, CXCL10, GPR155, LMTK1, ADIPOQ, DOK5, DRAM1, FAM20A, ADM2, VWDE, PAG1, TBC1D10C, SLC34A3, NOXA1, GDPD2, MMP25, POU2F3, ZNF827, PPP1R1A, ARRB1, MTCL2, EPS8L3, DSC1, C1orf210, STPG4, LRATD1, B3GNT8, ZNF581, NAAA, RBP4, OPTC, PKIA, EPX, DEPP1, MAPK8IP2, SNAI1, MALL, FER1L5, SLC7A8, LDLRAD4, FLRT3, STARD8, APOH, THSD4, MGAT5B, SERPINE2, MGP, RBP1, TXNIP, BDH1, ADCY4, ADCY5, PDE2A, CRTAC1, HAPSTR2, HYAL3, MYZAP, KCNJ5, PTGER4, NUTM1, TSPAN1, LAMA1, MAGIX, CCDC122, RBPMS2, PRR15L, MCF2L, NR1H4, CLDN2, GPX2, EMP2, PLEK, CCDC68, RGS5, ASB2, CARNS1, ARSK, CHST4, MKX, GAB1, DYRK1B, KRTAP8-1, MGAT3, KCNQ4, SLC7A7, CFAP95, AKAP19, CXCL2, VWA5A, RFXANK, JDP2, CASZ1, NYNRIN, HLA-DOB, LTB4R2, PCDH18, SMIM22, IFIT2, CATIP, SLC7A11, ATF7IP2, C1orf105, B4GALNT3, KRT19, DNER, APOA4
Column: pone.0355142.s005.xlsx-Sheet1-Unnamed_1

Genes (593): FMOD, NCAM1, FOXS1, PDE1B, PLEKHG1, PNKD, PAPPA, MAP10, SERPINE2, ZNF395, IL12RB1, FBLN5, RGS5, SLC5A1, KDF1, ICAM2, PTPRF, NR2E1, USH1G, CDH3, TMEM81, CNR1, NUPR1, KIF3B, APOBEC1, SLC36A4, RIN3, PDE4B, LSP1, CASQ1, GDF15, RGMA, IFIT1, CPNE6, HAPSTR2, TUBA8, RYR2, STXBP1, TMTC4, SLC7A11, DRP2, SACK1B, ATP1A4, TERT, ALDH3A1, DSC1, ENTPD3, EBI3, B4GALNT3, CRCT1, MAT1A, ABCA12, CYP26B1, SHROOM2, C19orf38, B4GALT2, OBSL1, KCNH2, WDR72, ADM2, SIPA1L2, DOK6, ADCY4, TRIM40, GPBAR1, ASTN2, IL18R1, PLPPR5, SLA2, MCCD1, CES1, PRSS8, HOXA7, PIGR, MX2, LRP1B, C1orf210, SCN1B, FA2H, AQP1, IL6R, MYL1, ATP2C2, SRRM3, CCR5, GPR52, ELMO3, RAB27B, APOA5, HNF4G, RASGRP2, RGS22, SLCO2B1, LRRC24, DSG4, DCX, VCAM1, PPP2R2B, PLEK, NEXMIF, LOX, GJB1, PDGFRL, PSORS1C2, RGL1, VWDE, ENPP1, PDE2A, EOMES, AGR2, CYTH4, EPHB3, SP6, CHI3L1, DNASE1L1, MMP25, PACSIN3, CRYBA4, ZNF750, STK33, RGSL1, PABPC5, HTR3B, MRGPRF, FLRT3, SFTA2, DSCAML1, THBS1, WNT8B, SLC16A10, EPS8L3, DHRS3, LIMCH1, SLC12A1, TGFBI, LCN15, KBTBD11, PGA5, C1R, CPNE8, FAS, RBP1, EMP2, TPH1, GPX2, SESN2, ATP9A, LYZL6, SHANK1, OVOL2, CYP2S1, SNAI3, PCDH10, GSTA1, FXYD3, PPFIBP2, POU3F3, KLF14, KLK8, TTLL7, GALNT6, PI15, ARNT2, AFP, MBP, HOXA3, CYS1, GCK, LPO, CRABP2, SIGIRR, COL3A1, IL6, CSF2, PLCB2, ADGRB2, GDF3, HLA-DOB, CRACDL, MYL4, CRACR2B, TLE2, MAP2, DOCK2, OLR1, CHAC1, FGFBP1, BBS5, PRKAR2B, DYDC2, NCKAP1L, FST, GARIN5B, INHBB, NPR2, A2M, SI, ESM1, EYA2, NUAK1, GNB4, ZNF185, GDAP1L1, N4BP3, SH3YL1, RFX5, ADRA2A, KCNQ4, RFXANK, GALNT15, ALDH8A1, ADAMTS2, JDP2, STK32B, KRTAP8-1, GDPD2, RXFP4, TP53INP2, MMP13, CYP7A1, TFPI, FHAD1, RHBDL3, FBLN7, ODAD2, BRINP3, HEPACAM2, MTUS1, SFTPA1, CD48, IFIH1, HOXB8, ADAMTS10, CTSL, SPON1, SHISAL2A, FSTL4, TMEM200A, PLEKHS1, LRRC14B, SLC9B2, NECTIN4, DHX58, ISG15, GRTP1, TIE1, ZNF219, DIS3L, NOTCH3, GALNT3, STON2, KREMEN2, NYNRIN, SPATC1, MGAT3, WNT7A, IFIT3, PRSS16, HOXB6, ZNF618, TMPRSS11F, RSAD2, HECW2, APOA4, LMO2, AP1M2, CATIP, PCSK2, NES, DYDC1, EDN2, CARNS1, DAPP1, ITGA4, TAT, ADGRB1, MGAM, IFI44L, GPRIN3, FOXO6, SCT, LTBP3, STARD8, LIME1, SHH, MGP, RGL3, DNAAF11, HLA-DRA, GRID2IP, ST18, FYN, DRAXIN, ABCC8, CTSB, APOH, PHGDH, ADGRG5, FGF11, DNAJC22, LOXL1, FEZF1, EXOC3L1, DYRK1B, SLC40A1, ATP2B2, EDIL3, TMEM255A, PPP1R42, CNKSR1, DNAH1, ABCC2, OSBPL6, HLF, PAG1, H2AC21, IL12B, TMPRSS11E, ZBTB32, ERAP2, ADGRD1, ACVRL1, POU2F3, INPP5D, MALL, TNFAIP8, PCDH18, ERP27, KCNJ5, GULP1, MX1, KCNT2, MCTP1, AMZ1, CXCL10, RBPMS2, UBE2L6, NOXA1, HPN, EFNA5, NAAA, NR1H4, COCH, DMTN, PSAT1, FCRLB, CERKL, PDZRN3, RAB25, DNAJC12, CBS, PPP1R1A, ITGA1, BDKRB2, LMTK1, NRP1, ITIH1, OXTR, KRT18, BACH2, GAB1, TM4SF18, ALS2CL, SCNN1B, SOX12, ZNF599, RCSD1, RBP5, LCN2, PDZD4, SMTNL2, RHCG, UCP3, CREB3L1, MATK, DNER, VWA5A, DMD, LEPR, ADAMTS1, IL7, FYB2, SH2D3A, DDIT4, LRRTM4, RASL11B, BNIP5, LTBP1, TMC5, SLCO2A1, NEURL1B, PCDH17, MAMDC2, C1QTNF6, GSN, CIITA, KREMEN1, CASZ1, VSNL1, HHLA2, IRF6, ZBP1, SERPINF1, FAM110D, GPR153, AKAP19, CXCL8, ETV5, TRPM5, TRMT9B, ENTPD8, OPN4, TNFAIP1, NPR3, TGM3, PKIA, CIMIP2B, CHI3L2, MAPK8IP2, IGSF9, MMP7, MOB3B, HERC5, SCARB2, EVA1C, ADIPOQ, MAP7D2, GPR18, CCDC152, ZBTB8B, OLFM1, CCL1, SPEF2, CD86, CKB, DRAM1, SCX, SYCE1, RTN4RL2, METTL24, GALR1, CD80, SNX22, LTB4R, IL1R1, PDGFRB, IGSF11, XKR9, TMEFF2, CD40, ANO2, ANKS4B, S100A14, IDO1, SMIM22, PRKG2, IFNGR2, XIRP1, CPNE5, SASH1, ELF3, LNX1, SGK2, QRICH2, NT5E, LTB4R2, RUSC2, CLEC4F, LURAP1L, IL15, GPC4, PIRT, SDK1, OTOP2, MYZAP, GAS6, RNF152, HAAO, PTPRT, ARG1, IFITM5, TGFB3, KLHL14, TJP3, PLEKHG6, STYK1, SLC44A4, SRMS, IL10RA, FAT4, SLC7A8, SNX20, MCF2L, ANKRD34C, C5AR2, IFI6, TRIM36, PLXNA2, VIL1, KCTD19, ARHGEF26, LRRC4B, CLU, WTIP, IFIT2, TGM1, PAK3, TRPV1, LRRC36, BSPRY, PECAM1, SAMD11, MKX, DOK5, SLC39A8, CDKL5, SERPINE1, SAMD14, H2AC19, ISG20, TCF4, IRF5, HOXA11, SPN, H1-3, TMPRSS2, ADAMTS14, MFAP2, KRT19, PRR15, LRATD1, SCNN1G, INHBE, CTF1, ITGB4, H2BC11, FOXP2, CD300LB, IL2RB, HERC6, TRHDE, P2RY11, RADX, SCN2A, MTCL2, B2M, CYP2W1, TMEM238L, ZEB1, CCL3L1, DKK3, ZNF280D, APOE, SATB1, GPR137C, ZCWPW1, BEND5, CDH4, CXCL11, ANKRD1, DDX60, IL1RAP, H2BC5, CYP4V2, YPEL2, EPHA4, PTCHD3, TMEM125, PTPN22, RBP4, TENT5A, NEIL2, RORB, TSPAN1, SLC28A2, PRR16, CHST4, ANGPTL7, TTC24, SLC5A9, ELFN2, PKDCC, KITLG, HOXB3, LDLRAD4, CTHRC1, DCHS1, FAM174B, SPON2, DRD3, LRP4, MROH7, SIT1
Column: pone.0355142.s005.xlsx-Sheet2-Unnamed_1

Genes (784): ELF3, ADGRB1, PPP2R2B, CCDC13, TAGAP, ADAMTS4, HOXB4, DDIT4, HOXB6, DSCAML1, KRT7, ESM1, SRGAP1, RNF207, FLRT3, CD27, FHAD1, PDZD4, HOXA3, C16orf89, VWDE, GPR62, GIMD1, TPH1, ABCC2, RHCG, OTOGL, C1orf232, LNX1, TRIM34, CFAP91, METTL24, GGN, NPR3, LSP1, CES1, PPP4R4, RBP3, FUT9, AIFM3, KRT19, MOGAT1, PDGFRL, GCK, TRIM40, H2BC5, A2M, THRSP, FICD, CDH16, QRICH2, IGSF9, CDH17, TRPA1, ZNF280D, GSN, SYT8, SCN2A, COX6B2, LYNX1, FAM110D, TNNI2, HES1, FSTL4, NOTCH3, PRR16, MAP7D2, C5AR2, ITIH1, DRAM1, DMPK, THPO, SDR9C7, WNT5B, RBP1, PABPC5, SPON1, NR1H4, LIME1, EIF4E1B, FCRL4, CRABP2, LAMA3, CD82, FTCD, PADI4, ABCA12, NEURL1B, SRCIN1, ACOT12, CFAP276, EPHB3, MGP, HECW2, PHGDH, MYZAP, ENHO, ADRA1D, PCDH10, TACSTD2, RBP5, BFSP1, FITM1, KCNJ15, ATP2C2, DNASE1L1, MALL, PAPPA, TMEM151B, SORL1, ZNF84, SLC46A2, CDK5R1, ESPN, FBXL16, RSPH1, ANKDD1A, CCDC180, FOXP2, ANPEP, PAG1, IL20, C2CD4D, ALOX12, LGI4, LTF, FBLN2, ACVRL1, ACTRT3, DEPTOR, PDE10A, SLN, CLDN3, NUAK1, TAC4, PCDH18, SLC5A1, TTC24, DCHS1, VEGFD, DNAAF11, NCKAP1L, ARL14, RTN4RL2, HECW1, DCST1, EGR4, TGM3, VAV1, NOXA1, KBTBD11, DOCK11, SNX20, ISG20, GRID2IP, ADAMTS1, ASS1, KREMEN1, ASTN2, FOXO6, AFP, GALNT6, AGMAT, MYL4, OTOG, MAP2, TNFAIP2, DRAXIN, MYOZ3, KCNK4, SASH1, ODAD2, IL1R1, HES3, G0S2, MGAT3, RGS6, IFIT1, KCNT2, CYTH4, TMPRSS2, C1orf210, SLC25A34, CA11, GARIN5B, KCNN1, FAM178B, ACBD7, SIGLEC15, SPATA17, BICD1, SOST, GPX2, TWSG1, TTC23L, RORB, APOE, ZBTB8B, GC, ISG15, HKDC1, CD86, BNIP5, EOMES, CACNA1C, PTPRF, PTPRH, HIF3A, BRINP3, NCF4, PROS1, BGN, HLA-DOB, GRM4, PIRT, DHRS3, SP6, NUAK2, POU2AF1, CLEC4F, ZEB1, IFIT3, KRT17, HAAO, PDZRN3, FOSL1, CRLF1, C4orf54, CHRNA9, TJP3, CEL, RYR2, TNFAIP3, SAMD11, TSPEAR, CDH4, MC3R, ADAMTS10, AKR1B1, TMPRSS11E, CLU, H3C4, LTB4R2, VIPR1, HS3ST1, YPEL2, OXTR, IL2RA, TBR1, SPATA46, TRHDE, SH3GL3, PARD3B, IGSF11, EHF, BCAM, PPFIBP2, LRATD1, COL5A3, AQP3, SPATC1, PDE4B, CD80, POU2F3, MCCD1, ADGRG5, EPCAM, AGAP2, PCDH17, OLR1, MAMDC2, LYZ, KLHL14, DIS3L, CALML4, HPN, DKK3, LRTM2, MAT1A, RHEX, TMEM61, NEIL1, MOB3B, DOCK10, COL1A1, VTCN1, CCR5, TFF2, DNAJB13, FXYD3, PLPPR5, SLC44A4, ELMO3, ASIC3, LEPR, KLK8, IL2RG, DAB2, ICAM4, THSD4, LYPD5, WDR72, GUCA1B, CLXN, SVEP1, MCF2, YPEL4, SPOCK1, LTBP1, GHR, PTPRT, FERMT3, THEM6, OPRL1, TENM4, C7orf57, H1-3, ALDH8A1, LGALS13, SYTL3, HABP2, BCL2A1, GSTA1, FRK, NEUROD2, C2, PKIA, CYS1, TBX20, FAS, POU3F3, ITGB2, TULP1, TRPV1, TSHZ2, SHH, APOH, BEND5, LSMEM1, C1QTNF6, SCN5A, PMEPA1, HMCN1, SH3YL1, C3, CALHM5, LSAMP, KIF5A, ITGB6, THBS1, ZAN, KITLG, STPG1, DBH, SI, TSPAN1, CLIC2, MAP10, CYP24A1, RTL1, RGS2, ZNF70, SGPP2, H2AC12, PLA1A, PRRG2, NRARP, SERPING1, DTNA, LY6D, PMP22, HERC5, ATP6V1B1, SERPINA11, ICAM2, MAP3K7CL, ITGB4, MAP3K13, H2AC6, B3GALT2, SYN2, PDE1B, HSD11B1, GALNT15, ADGRA2, LTBP3, FN3K, RBP4, GRIN1, SP7, PSAT1, NES, ITGA11, CD40, SRMS, APBA1, FEZF1, TCF4, PLCB2, ADIPOQ, CASZ1, ZNF219, SIPA1L2, TMEM200A, SERPINE2, CCL3L1, CCDC152, EME1, IL6, F5, PRSS16, PACSIN1, ONECUT1, C19orf67, AZIN2, NFATC4, TGM1, MYCBPAP, FBLN7, MYMX, CD48, SERPINF1, NEURL3, TTLL7, TRIM9, BDKRB2, PI15, S100A14, ZNF385C, ATP1A4, TMEM45B, PDK4, ROPN1L, INHBE, LMO1, MCF2L, GRTP1, KCTD16, DSC1, GNB4, KDF1, GMFG, SLCO2A1, ZBTB32, TMEM53, TMEM220, LOX, ELMO1, B2M, TMTC2, DYRK1B, PLPPR3, STARD8, IL19, NOTUM, NEXMIF, HLF, SCNN1G, TBC1D10C, KLHL30, DGKG, SLC5A5, C1QTNF5, RGMA, ST18, ASPG, NPC1L1, DYDC1, SELENOV, C8G, TNNI1, RAB44, AMZ1, B4GALT2, KLHL32, NTNG1, TMEM238L, MTUS1, GULP1, SGCA, NPL, FGD2, HMCN2, SEC16B, CDH3, MFAP3L, TRPM5, GPR179, GPRIN2, KIF26B, INHA, OSBPL6, CSF2, HRH1, CPNE5, BCAS1, TMPRSS11F, H2AC11, SPINT2, DGAT2, VPS37D, H2AC19, ENTPD8, TTLL10, CARNS1, CDC20B, CFI, JSRP1, ZFP82, ACHE, RAB19, HOXB8, LCN15, PLEK, APOBEC1, CNTFR, CHI3L2, GRIK5, LIMS2, TMPRSS11A, NOX1, CXCL11, VWC2, PROKR1, IGSF9B, PRR15L, KLHDC8A, EDN1, VIL1, IFIT2, IGFBP3, ITIH3, NCALD, ZNF641, RHBG, DNM1, RFXANK, CYBRD1, ABCC6, CNKSR1, LURAP1, SLC7A2, CASQ1, SCN10A, NKPD1, RXFP4, NAALADL2, HOXB3, SPRY3, NECTIN4, CHST4, PLET1, MEGF11, KREMEN2, RBM20, CD74, SNAI2, MMEL1, KCNJ5, SLC12A1, SLC12A3, TMEM150B, TLE2, SGK2, ZC3H11D, SLC34A3, LMOD1, GBX1, FYB1, ELN, TOX3, CRYBA4, RIN3, PADI2, MROH7, PKN3, PLEKHG6, PECAM1, SMIM22, KIAA0408, SLA2, NTS, MATK, PXT1, SLC16A11, NUDT16, LHX2, PLEKHS1, GPC4, TGFB3, ERP27, CRYAB, CPEB1, AKAP19, GPRIN3, DOK5, WFIKKN1, SFTPA1, HOXA11, SARDH, PLEKHG1, TIE1, GABRD, ATP2A3, AHSG, CAPS, SCX, AP1M2, PER2, ASNSD1, NDRG1, SIT1, LMX1A, WNT9A, ENTPD2, CIITA, HAPSTR2, TMEM125, WNT7A, GDF15, LMTK1, FBLN1, ACAP1, IL33R, RGS22, SPATA6L, MX1, TMIE, P2RY11, GJB6, NRL, TCP11L2, IGFBP5, TERT, HSPB7, TRIM55, SYDE1, ATP6V1C2, ETV1, PKDCC, FNDC5, ITGA1, GRIN3B, PTGDS, SLC16A14, SPON2, COL8A2, ADAM19, SHISA9, QPRT, ENPP1, CNTNAP5, GALNT3, CBLN4, CLCN1, ZNF467, CYP7A1, EYA2, EXTL1, IDO1, PRKAR2B, XKR9, FAM3B, SCNN1B, AGR2, PLIN5, TMEM116, CDKL1, SYN1, ZMYND15, ANKRD1, EREG, C8orf48, SLC2A5, ITGA4, TFPI, SAXO3, CDO1, TXNRD1, HHLA2, RNF182, CATIP, GFRA4, PRSS8, CNR1, CYP4V2, ZNF750, CHD5, KRT18, IL16, RAPGEFL1, DOCK2, BEST1, GPA33, MCOLN3, TNS3, RUSC2, FAM151B, NAP1L5, SLC47A1, MNDA, SKOR1, RAB27B, DAPL1, B4GALNT3, HLA-DRA, HES2, LINGO3, MEX3A, GHSR, LIMCH1, JAK3, PADI6, AP3B2, MX2, LRP1B, EPHA6, GPR153, TNFRSF12A, CHODL, RAB25, VWA5A, PENK, ANKRD2, PLPPR2, MGAT5B, MR1, CHST1, SRL, OLFML2B, GSDME, RFX5, ADAMTS8, DACT1, SH2D3A, NT5E, C11orf52, GAS6, LCN2, MAPK8IP2, SLC39A8, TMEM190, TAT, TMEM145, IL7, CH25H, CACNA1S, RAB17, ADAMTS13, SMTNL2, LAMA1, SLC40A1, VSNL1, MFRP, CORO2B, SLC29A4, OBSL1, TMEM213, LRRTM4, SLC5A9, DOK6, RARRES2, CATSPER4, DMD, STX1B, CRCT1, PNKD, ANKRD37, FA2H, TMEM91, NR4A3, PTGS2, KRT80, NICOL1, TSPO2, LMNTD1, TMEM255A, ELFN2, LRRC4B, CCM2L, PLA2G6, GNPTAB, RSAD2, NREP
Column: pone.0355142.s005.xlsx-Sheet3-Unnamed_1

Genes (258): SLC16A4, RGSL1, COL4A3, PRRT2, SLC25A25, RNF19B, ACRBP, LIF, IL10RA, ZNF599, BHLHE40, IRAK2, ZNF503, ADORA2A, PLEKHS1, GARIN5B, FGF18, IFIT3, CD300LB, NR4A1, ANKRD22, TMEM88, VCAM1, IL23A, TERB1, AK5, CD48, KLF4, DUSP4, PPP1R15A, SHISAL2A, LRGUK, ABCA1, CLDN4, CD83, IRF1, NEDD9, ITIH5, NFKBIA, RSAD2, SGMS2, ICAM1, TOMM20L, MYBPC3, PLAU, G0S2, ADAMDEC1, RASGEF1B, SPATA2, LCN15, ZC3H12D, EGR3, MAFF, TXNIP, LRRC75A, PTGER4, TAMALIN, TAFA3, CYP1A1, OTUD1, HLA-DOB, FBXL16, THNSL1, WFIKKN1, TCIM, TTC28, PLEK, ITPKC, AXIN2, PDE4B, SOCS3, GJA8, DOK2, SNAI1, CRTAC1, PRICKLE2, CCN1, MCL1, TNF, ELF3, TMEM182, CLRN3, CXCL8, GALR1, ZNF512, C1orf115, CSF2, HSD17B1, RAB33A, SLC25A48, EFCAB5, CREB5, DHX58, FOS, PARD3B, ZNF217, HLX, MMP20, EGR4, CRH, ZBED6, KCTD7, CCDC87, XIRP1, ARID3C, SLCO2B1, PTGS2, HLA-DRA, IFIT2, EGR1, FOXS1, PLAUR, INHBA, WSCD1, CCDC146, ACTN2, PMAIP1, TNIP3, WNT5B, SALL2, LPXN, ZC3H12C, YPEL2, SLC27A3, ZFP36, IL11, SLC17A2, ATF3, RASSF5, TRIM71, HIPK4, JUN, REL, SEMA6D, CEBPD, ZC3H12A, PRDM1, TRIM46, DOCK10, RUNX1, ELL, RND1, KRT17, NTNG1, BEST4, KCNK5, JUNB, HBEGF, DUSP1, RFX5, BRINP1, RAB30, SLC25A35, RGS17, NFKBID, SLA2, GNB3, JAK3, HES4, TMEM151B, INHBB, SDF2L1, GVQW3, RGS2, CCR5, IFNAR2, GPR18, SPRY4, RXFP4, CIITA, DUSP5, ILDR1, SOCS1, TNFAIP2, CHDH, PLPPR3, CNTNAP1, ZBTB32, CD40, NFKBIE, FRMD3, MAP3K8, RGS16, IFIH1, TNFAIP3, FPGT, GFRA4, NFKBIZ, KDM6B, B3GNT7, KCNIP1, OIT3, LAX1, BPIFC, IFNLR1, CSRNP1, IL6, CHIA, BICDL2, PLAC9, CXCL10, TRANK1, GPR84, EDN1, MERTK, CSF1, TMCC3, ISG15, NUAK2, WEE2, TRIB1, GEM, DCDC2, IER3, GNAL, NLRP3, IFIT1, EVI2A, ACTL10, B2M, IL1A, MROH6, NOCT, SPACDR, BTG2, CAGE1, RFXANK, CD86, RELB, SNX22, KCNK17, EGR2, CXCL2, STX11, IDO1, CYTIP, ZNF311, RUNX3, SHISAL1, ID3, NFE2, FOSB, MLNR, TNFSF15, BIRC3, PLPP3, IL15, EREG, BCL3, DPEP1, SV2A, YOD1, IER5, RALGPS1, ZNF385C, SOX4, C4orf54, NFIL3
Column: pone.0355142.s005.xlsx-Sheet4-Unnamed_1

Genes (1228): JSRP1, ZNF395, SPTBN5, ICAM4, DNA2, HOXA1, HIRIP3, SLC25A25, GLI1, CARMIL3, MERTK, CHRD, RTEL1, ALPK1, RNF128, KCNT2, PIWIL4, NCALD, RDH16, UGP2, MALL, EVA1C, GAL3ST3, CAMK1G, TRIM72, PLA2G10, ASPA, STX11, CARMIL2, KLF14, CLXN, FOXO4, ATP1A4, GCNT2, FBN1, HOXC6, NKPD1, SEMA4G, UBE2C, IER3, TRMT61A, AGBL2, ADORA3, STPG4, VCAM1, ITPKA, TRPV3, EXOSC6, DBF4B, ASF1B, STRA6, SCEL, DNAAF3, FAM222A, TEX22, PIP4P2, MGAT3, TRAF4, TONSL, DLL1, CLMN, IFRD1, UNC5C, NPR2, NYX, SH3YL1, DKC1, GDPD2, IL13RA1, SRRM3, PTPRT, FAM111A, TAS2R41, PPP1R3B, NIM1K, SEC31B, HOXC8, CLCF1, ORC1, ADGRF1, CA5A, HSPB8, CTXN1, TNFRSF4, TGM3, CFAP97D1, FGFRL1, ATOSB, ISG15, RORA, DSG1, NLRP3, C8orf48, NXPH3, WIPI1, HOXB6, BPIFA1, ZBTB25, PPP2R2B, LBH, UNC80, OPN4, DIPK2B, APOA5, KRT222, TUBB1, CBLN3, AGR2, CRYBG2, TTLL8, S100A8, HEPACAM2, FEN1, MCF2L, SKIDA1, KRT5, RAB37, ENOX1, TNC, GRIN2C, ADGRF4, TMEM278, PGPEP1, TJP3, ZNF366, GPR84, PTK6, DDIT4, UNG, CDK5R1, HOXB7, ZNF581, SHANK1, CD40, ZNF683, FAM227B, HECA, NFKBIZ, NYAP1, ITGAL, TM4SF4, CTHRC1, MASP2, RUFY4, HOXD4, SNX33, DDO, OTOP1, PLEKHM3, ATP2A3, S1PR1, FBXL2, AUNIP, SLC52A3, ADAM19, ZNF404, MAN1C1, PTPN5, TTC28, TAFA3, CCDC86, CPNE8, NFKBIE, C1QC, RRP9, MYO1G, SFXN3, NOP2, LRP4, DIRAS3, TRIM34, FKBP1B, SEC16B, MTCL2, CALCOCO1, LURAP1L, TGFBR3L, ADAM11, ZNF84, ZNF879, MIOX, KCNJ9, RXFP4, MMP25, GIPR, KIF5A, HAUS5, NCLN, GPR153, LIX1, CALHM5, ASB15, NCOA7, RBP5, CPEB1, HERPUD1, NMNAT3, CTDSPL, LRRC71, POU6F1, ST18, SESN1, DRC7, OTOG, MC5R, DCDC1, THPO, RAB20, SPOCD1, MFNG, PSAT1, ENTPD3, PCK1, ITPKC, ESPNL, IL1RAP, KDM6B, NLGN3, SLC16A4, TRIM46, SH2D4B, SLC35G2, TMEM95, ADAMTSL4, SPACDR, CFAP45, ABCG1, RASL11B, PLXND1, ZNF641, SNCB, ZNF618, MYBPC3, WSCD1, SLCO2B1, THBS1, PPP1R1B, IL18, KAT2B, HES7, CNTNAP1, SLC25A45, MKS1, RGSL1, KRT80, TMEM220, MFRP, SLC35D2, ZMYND19, TMEM74B, RBP2, TMEM71, MAST1, BCAS1, FEZF1, NGFR, PATL2, MCM5, TRNP1, NR1H4, SIGIRR, ANXA13, TMEM141, SLC4A9, ZC3H6, ACADL, POLR3H, CYBRD1, CFI, COL1A2, ANKLE1, MAMDC2, HDAC5, TMEM40, IFIT2, TRPM4, MED10, H1-3, LY96, TMEM182, PACSIN1, PLEKHF1, DRAXIN, SACK1C, TWSG1, ANGPTL2, NTNG1, DNAI2, TTC23L, CCN4, PDE1B, NOL6, LRRN3, SEMA6B, CNNM2, ASIC1, TMEM45A, PNPLA3, GOLT1A, SNPH, CENPT, LOXL4, PIGR, HELT, GPR142, RAB27B, SGSM1, SLC6A7, FYB1, SLA2, ELAPOR2, SURF2, KLHL35, STAC2, MROH7, TMEM266, KCNK5, STX1B, GAS2, TUB, GPATCH4, HIPK4, LRIG1, PABPC5, GUCY2D, LMNTD2, SERTAD1, CDK19, DCLK2, LIMS2, CHAD, GPX2, GALNT15, LRRC32, GINS3, TBX10, MYBPHL, EXO1, PKN3, RNF19B, SGK2, RRP1, FAM43B, CPNE6, NTNG2, PALLD, BAIAP3, SDF2L1, TENM4, FOXO6, IFI6, RNF122, ELOVL2, KDM7A, TREH, ITGB6, ABCA13, NIBAN3, SLC34A2, ZFP36, POU2F2, IGSF3, DNM1, HAPLN2, CYP2S1, PDGFRL, TTC23, TMEFF1, WNT9A, PKNOX2, SLC27A3, CD207, CAGE1, ZNF248, MAPK10, RNF208, TNFSF15, ENTPD8, VWA7, TOX2, PLIN4, PGBD1, SP8, ERBB3, NOTCH3, CLIC5, CLHC1, RGN, APOBEC1, HSPB1, GHR, ZWINT, ARMC6, VSIG10, CLMB, BEST4, KEL, DMTN, LCN15, FLVCR2, NFKBIA, CMC4, ABCG4, GDPD3, SRCIN1, ANKRD34A, SPATA31G1, PRDM1, CCDC160, LRRC56, TTLL6, PDGFRB, ATOSA, SULT1A3, MCM3, GPR158, WDR64, LGALS2, HMGN4, SHANK2, DEGS2, CCDC69, ZFP14, PRPH, TEDC2, SGSH, PACSIN3, PLCD1, GFER, TK1, DDX60, PCSK1N, ATP2B3, CIDEB, CYP1A1, INHBE, SLC16A10, CFAP61, TMEM106A, LRRC4B, TSSC4, B3GNT7, ACTL10, CD48, COL8A2, CACNA1G, ZP4, ADGRB1, CHODL, PPM1N, ATG9B, MEX3B, TRMT2A, C7orf57, ZNF182, PKDCC, ARHGEF25, TNFAIP2, REXO4, RFX8, LNX1, XIRP1, TMEM88, PALM3, P2RX7, SCT, SPAG4, ZNF226, DDR2, CDC25A, CASS4, ANKDD1B, MARCKSL1, FAM78B, SLC19A2, VWF, DRC5, FOSB, DENND2D, POLD4, ALOX15B, MTCP1, OSM, NES, RNASE4, FGF18, OR10A4, BCAN, CSF1, TLCD5, CSGALNACT1, SHISAL1, P2RX3, NOP56, SCN3B, PLIN5, SLC30A3, TCF7, DIRAS1, KLF15, SULT2B1, NEURL3, TRPM6, HSD3B7, SLC8A3, SLC4A11, CLDN3, ISYNA1, TMPRSS7, HSPA12A, TMIE, CPN1, BEND5, PTGER4, EDIL3, RUBCNL, TERT, SNAI1, MAML3, LIMK1, GCK, AIF1L, RHBDL3, RECQL4, YPEL5, PIERCE1, DCHS1, B2M, HBP1, IL23A, LRRC31, MAMLD1, C1QTNF5, EGR3, PDK1, DNAI3, SV2A, TMEM255B, ANPEP, ASPHD2, NR2C2AP, CTSO, FAM131B, JAKMIP3, MYO19, PMAIP1, RASGRP2, SLC28A1, ARHGEF19, STYK1, IL1R1, UNC5CL, TMEM207, MX1, DUS3L, SCN4A, OTULINL, SPATA2, TIGD4, SLCO2A1, TRPV2, C1orf54, BNIP3L, C2orf66, YPEL4, GAL3ST4, PGLYRP2, CYP4F3, PER2, IDO2, P2RX2, SEL1L3, SHISA7, FYN, GBP1, KREMEN2, MMP7, TMEM45B, HSPA8, PCED1B, SYNGAP1, SPRY3, TLR7, TP53INP1, KCNIP2, ACVRL1, LPO, AMH, TSPAN32, CIDEA, SBF2, IGDCC4, PWWP2B, CHRDL2, OVOL2, PAPSS2, G0S2, AUH, CDC50B, EXOC3L1, ZNF599, CIITA, GFAP, GNB4, SLC6A4, ADAM33, MYBPC2, FGF11, KCNJ14, MCOLN3, SEMA3B, RGS9, LTB4R2, SLC27A1, GPR176, COX6B2, RARB, DUSP5, NFKBID, PTP4A3, PTCHD3, OLFM1, DRC8, CA11, POLR1G, SLC2A8, IL6, HYAL1, REEP1, ARL4C, HPN, HBEGF, IL4I1, PLPPR2, IRAK2, FMO5, RPUSD2, ELOVL3, PRR15, RND2, TLNRD1, SAT2, ZBTB46, MED9, SPOCK3, ATRNL1, RGMA, RGS14, NYNRIN, NFATC4, THBD, ARID5B, CXCL10, SGF29, NHERF4, APCDD1, ARHGEF15, PPP1R3C, RBPJL, GULP1, EXD1, ABCC11, JDP2, RARRES2, NOC4L, IL20, YPEL3, FOXM1, LINGO1, AMPD1, IFIT3, RBP1, PNPLA8, MAFB, SALL2, CASTOR1, ZNF697, ASIC3, TMEM25, SYP, RRP7A, ELFN1, PMEPA1, WNT1, RHBDL1, HSD17B2, MACROD1, SBK2, MGST1, THNSL1, GARIN5B, CRCT1, ENTPD5, FAM221A, MCTS1, ESRRB, CDCA5, IRF5, EXPH5, SPATA6, GMFG, NMB, ADAMDEC1, GRIK4, MAFA, JAZF1, ADCY4, INHBB, HNF4G, WDR93, SPRY2, EFNA3, MST1R, KCTD19, SPRTN, BPIFC, EMP2, GDF15, RAPGEF3, IGSF8, FOXF1, GPR156, APOLD1, MGLL, VPS37D, NPB, KPNA2, ABCC2, BTBD18, MAP3K8, SLC29A1, SPTB, RUFY2, CCDC68, STAU2, CNKSR1, FNDC5, MKX, ABI2, RNF125, FUS, NEIL2, ERBB2, RBPMS2, MTURN, GP5, ETNK2, ICAM1, C2CD4C, RGS17, PTPRF, TICAM1, ZC3H12A, TLE2, LENEP, C11orf52, COL3A1, HERC3, CACNA2D2, RCC1, RNF39, DYRK1B, COL14A1, TRIQK, CHIA, MPP3, ACHE, EZH1, P2RX1, TMPRSS3, OTP, C9orf152, PPP1R15A, BBS10, RHCG, SLC44A5, CCNG2, PAPLN, ALPK3, HSPA1L, SLBP, SDR39U1, IHO1, ABLIM2, RBMS3, CBS, BRAT1, NDRG1, CLPSL2, STEAP3, WNT11, PLEKHH2, MRGPRF, PABPC1L, NEIL1, AFP, TLR9, SHC3, HSD17B1, MYOM3, SLC13A5, CYRIA, GALNTL5, MEIOB, GADD45B, GRIN2D, CXCL8, CDHR4, HID1, SPATA6L, GAL3ST2, MMP9, DTNA, HKDC1, CREBRF, POPDC2, FAM114A1, SYN1, SCN1B, DOC2A, SPDYA, SMTNL2, NTN3, SYNC, SELENBP1, CCDC24, CHRNA4, FOSL1, MARCHF8, SVEP1, CD74, ZFP62, NUCLEOLIN, FBXL16, ITIH5, ADIG, PLK2, MON1A, ARHGAP25, SHISAL2A, SRM, PNPLA1, KIAA0408, CBR4, TOX3, SLC22A7, AP3M2, CSDC2, CYP7A1, PRKCG, CHGB, SLC7A11, SPRY4, TSSK2, TSHZ2, CDC45, FRMPD1, ABCB9, CD300LB, ETV1, WFIKKN2, ICAM2, GNG8, TMEM158, TMEM35A, SARDH, SLC25A27, FMN2, HLA-DRA, NLRP6, ESPN, KCNE3, ANK1, SYNGR4, EFR3B, LSMEM1, LBX1, INA, UHRF1, GADD45G, IL1A, FGF9, WEE2, NR4A3, LTB4R, DLX6, HMCN1, KCNK17, P4HA1, LMO2, CXCL2, C2CD2L, URB2, MAP7D2, NICN1, CCN1, SLC6A5, COLEC11, TGFBI, EEA1, EXTL1, BAALC, NPC1L1, SERINC2, SKOR1, EPC1, MMP13, FCRLB, LURAP1, MAPK11, FGF21, KCNJ4, AIMP2, CHIT1, MBP, FPGT, KRTAP8-1, SAMD10, PLEKHG6, TMCC3, MARCHF10, HGFAC, SMAD7, SCNN1A, GVQW3, WNT6, EML6, NDRG2, RHOBTB1, NRP1, HEXIM1, BICDL2, EGR4, IQUB, CILP, CHAF1A, LIPG, CLIC2, DOHH, RAX2, CATSPER2, MLXIPL, ZC3H11D, PLEKHS1, WDR72, NBEAL1, TMPRSS6, AMDHD1, VSTM1, RAB33A, ZMYND10, PSME3, TH, PRND, MMRN2, PLCE1, SLPI, TSPYL4, SEMA3A, PSMC3IP, SEMA7A, HSBP1L1, ATF5, PDE4C, MTUS1, IER5, COL4A3, SLC16A11, MINDY2, ADRA2B, SCD5, H2AX, FBLN5, EPS8L3, SYT11, SBSPON, GAB1, SLC25A35, MFAP3L, IRF1, FAM110D, HSPA5, INSRR, C1orf210, HERC5, TOE1, DORIP1, TMEM154, PLA2G4B, ZNF750, CYP26B1, PGBD2, GALNT5, JHY, EDN1, DNAAF6, GALNT6, CDT1, HR, VILL, CTSW, ATAD3A, GABRG3, UNC93A, TNF, PNCK, CLIP3, DSCC1, MTMR11, CLRN3, VWA5B2, KLHL24, WDR74, RTL1, DNAH5, OIT3, FZD2, ST6GAL1, CYP8B1, VGF, FSCN2, PFKFB3, ADAMTS10, PDE6C, NUAK2, ZNF239, MR1, KREMEN1, SLC47A2, ACRBP, PYROXD2, ERMP1, GRK7, LPXN, KCP, GAREM2, L3MBTL1, CATSPER1, HOXB8, GLTPD2, FYB2, STK32A, PPM1J, MNDA, CHI3L2, LHX3, DNAH7, CREBL2, CCIN, SMPD3, DBNDD1, PIM3, NAGS, ANKRD45, SGSM2, ZNF532, PADI3, SACK1E, ZNF512, NATD1, MTTP, PLEKHH3, FGFBP1, RTN4RL2, RALGPS2, CELF6, SIGLEC15, FGR, CASQ1, NTN5, SOX12, RFLNB, CCM2L, IL15, PIERCE2, CSRP3, SCD, CREB3L3, MAPRE3, ZBTB5, BCL2A1, SEC24D, CSPG4, AURKB, ABCA3, RNASEL, PDE4B, INHBA, TP53INP2, ZNF565, AIRE, IZUMO4, SOCS3, ASIC4, DMC1, DNAH12, ADGRA2, GPC2, SERPINA11, MX2, SPPL2C, TIPIN, BBOX1, RSAD2, WFIKKN1, DERL3, TLR5, TRARG1, PWP2, BSND, TMEM163, CTDSP2, CBX7, CD83, FBXO32, PRSS22, ZCCHC24, BIRC3, C19orf67, KCNH2, CPNE4, MAP3K7CL, CELF5, ODAPH, FAT2, LDLRAD4, CACNA1F, TRIP13, IKZF3, CCRL2, CACNG7, HECW2, WTIP, FJX1, KCTD21, LRRC75A, SLC38A3, RADIL, NPR1, H2AC19, PTHLH, ADGRD1, CRHBP, PON1, SOCS1, CLDN19, TNFRSF12A, COPZ2, NOCT, EFHD1, LAMA3, CXCL11, MXI1, TNFSF18, FBXL20, EPHX1, SEMA6C, NFATC1, AMOTL2, DRP2, INHBC, LCTL, TMEM92, FA2H, SLC25A47, BACH2, IL21R, NRAP, FAM78A, GANC, RUNX3, RAB40B, CSMD1, CSF2, RGL1, RNF222, PLK3, MCM7, EPHA6, ZNF630, DTX4, GRWD1, BDH1, TMPRSS11E, PIK3CD, TMEM170B, LIPH, TLR1, MGP, L3HYPDH, CYP39A1, STARD6, ETV4, C19orf38, CTF1, MTUS2, CORIN, RNF152, PMP22, TULP2, CFAP100, GAB2, MC3R, ENOSF1, CCR5, SEMA6D, KCTD7, SNX32, HSP90B1, PRRT2, RIMS3, TNNI3, CD101, HAAO, PPEF2, CITED1, MARCKS, RORB, PIP5KL1, CDK15, DAPK2, TPRG1, CDSN, RND1, HOXA13, MAGIX, ERO1B, HPCAL4
Column: pone.0355142.s005.xlsx-Sheet5-Unnamed_1

Paper: PMC13750538 (part 1 of 3)
